Paper: PMC9643357
Gene lists read by software from the paper's tables and supplementary files (Rummagene). Names were converted to human gene symbols, whatever the organism studied; row order is not kept.

Column: 41467_2022_Article_34467.nxml--Marker
Caption: cells. CD8+ T cell infiltration is unanimously accepted as a favorable prognostic marker in CRC1,**2**  Multiparametric flow cytometry panelZombie AquaTCRgdNKG2ACD39TIGITCD25CCR7OX40CD161CD27CD11bPD-1CD103CD8CD28HLADRCD4CD45RACD3CD69CD45CD56CD127CX3CR1GZMBGZMK
Genes (18): CCR7 CD27 CD28 CD4 CD69 CD8A CX3CR1 ENTPD1 GZMB GZMK IL7R ITGAE KLRB1 KLRC1 NCAM1 PTPRC TIGIT TNFRSF4

Column: 41467_2022_34467_MOESM3_ESM.xlsx-Figure_1M-Unnamed_0
Genes (5): HDAC2 HDAC3 HDAC4 HDAC5 HDAC6

Column: 41467_2022_34467_MOESM3_ESM.xlsx-Figure_2H-Marker
Genes (13): CCR7 CD27 CD28 CD69 CX3CR1 ENTPD1 GZMB GZMK IL7R ITGAE KLRB1 TIGIT TNFRSF4

Column: 41467_2022_34467_MOESM3_ESM.xlsx-AllMarkers_TCD8subtypes-gene
Genes (404): ABCA2 ABHD17A ACP5 ACTB ADAM8 ADGRG1 AHSA1 AKR1C3 ALOX5AP ANKRD28 ANXA1 AQP3 AREG ARID5B ARPC2 ARPC5L BACH1 BATF BHLHE40 BICDL1 BIN1 BIN2 BIRC3 BLOC1S1 BPGM BTG1 C12orf75 C1orf162 C1orf21 C1orf56 CAPG CARD16 CASS4 CCDC6 CCL20 CCL3 CCL4 CCL4L2 CCL5 CCND2 CCND3 CCNG2 CCR4 CCR6 CCR7 CD160 CD2 CD247 CD27 CD28 CD2BP2 CD300A CD3D CD3E CD3G CD4 CD40LG CD44 CD5 CD52 CD53 CD59 CD63 CD69 CD7 CD70 CD74 CD82 CD8A CD8B CD9 CDK6 CEBPD CEP78 CHN1 CHST2 CLIC1 CLIC3 CMC1 COMMD8 CORO1B COTL1 CRTAM CRY1 CSF2 CST7 CTBP2 CTLA4 CTSD CTSW CX3CR1 CXCL13 CXCR4 CXCR6 CYBA DDIT4 DHRS7 DNAJA1 DNPH1 DSTN DUSP1 DUSP16 DUSP4 EEF1A1 EFHD2 ENO1 ENTPD1 EOMES ERH EZR FAM177A1 FAM3C FAM43A FANK1 FCER1G FCGR3A FGFBP2 FGL2 FGR FKBP1A FLNA FMNL1 FOS FOXP3 FRMD4B FTH1 FURIN FYB1 GADD45B GADD45G GALNT2 GAPDH GBP2 GEM GK GK5 GNLY GNPTAB GOLIM4 GPR171 GPR183 GPR65 GSAP GZMA GZMB GZMH GZMK GZMM H3-3B HAVCR2 HIPK2 HLA-B HLA-C HLA-DPA1 HLA-DPB1 HLA-DQA1 HLA-DQB1 HLA-DRA HLA-DRB1 HLA-DRB5 HOPX HOXB2 HSH2D HSPA1B HSPA6 HSPB1 HTATIP2 ICA1 ICOS ID2 IER2 IER3 IER5 IFITM2 IFNG IGFBP7 IKZF2 IL1R1 IL1R2 IL2RA IL2RB IL2RG IL32 IL7R IQGAP1 IRF8 ISG15 ITGA1 ITGAM ITM2A JAK1 JAML JUN JUNB KLF2 KLF3 KLRB1 KLRC1 KLRC2 KLRD1 KLRF1 KLRG1 KPNA2 KRT86 LAYN LDLRAD4 LGALS1 LRRFIP1 LTB MAF MAPK1 MAST4 MATK MCTP2 METRNL MT-ATP6 MT-CO2 MT-CO3 MT-CYB MT-ND1 MT-ND3 MTSS1 MYBL1 MYO1F NAMPT NBL1 NCOR2 NCR3 NDUFV2 NEMF NFIL3 NFKB2 NHERF1 NINJ1 NKG7 NME1 NPM1 NPTN NR3C1 NR4A2 OXNAD1 PABPC1 PBXIP1 PDCD1 PDE4D PFN1 PHLDA1 PHPT1 PHTF2 PIM1 PIM2 PIN1 PKM PLAC8 PLEK PPP2R5C PRDM1 PREX1 PRF1 PRSS23 PTGDS PTGER2 PTP4A3 PTPN12 PTPN4 PTPRC PXN RAB11FIP1 RAB29 RBPJ RGCC RGS1 RGS2 RHBDD2 RHOB RHOG RORA RPL10 RPL10A RPL11 RPL12 RPL13 RPL13A RPL14 RPL18 RPL18A RPL19 RPL22 RPL23A RPL26 RPL27A RPL28 RPL29 RPL3 RPL30 RPL32 RPL34 RPL35 RPL35A RPL36 RPL37 RPL39 RPL41 RPL6 RPL8 RPL9 RPLP0 RPLP1 RPLP2 RPS12 RPS13 RPS14 RPS15 RPS15A RPS16 RPS18 RPS2 RPS23 RPS25 RPS27 RPS27A RPS28 RPS29 RPS3 RPS3A RPS4X RPS5 RPS6 RPS7 RPS8 RPS9 RPSA RTKN2 RUNX2 S100A4 S1PR5 SELL SELPLG SH2D1A SH2D1B SH3BGRL3 SH3BP5 SHMT2 SIRPG SLAMF1 SNX9 SORL1 SOX4 SPOCK2 SPON2 SPRY1 SPRY2 SRGAP3 SRSF7 STAM STAT3 STAT5A STING1 SUSD3 SUSD6 SYNGR2 TAMALIN TBC1D4 TBX21 TCF25 TENT5A TIGIT TLE4 TMEM167A TMIGD2 TMPO TMSB10 TNFRSF18 TNFRSF1B TNFRSF25 TNFRSF4 TNFSF9 TNIP1 TOR1AIP2 TPT1 TRAF1 TRAF3 TRAF5 TRAT1 TRMT1 TXK TYMP TYROBP UBE2F UCP2 UGP2 UPP1 VCAM1 VMP1 YBX3 YWHAH ZBTB38 ZC2HC1A ZC3H12D ZEB2 ZFP36 ZFP36L2 ZNF331 ZNRF1

Column: 41467_2022_34467_MOESM3_ESM.xlsx-DEGs_HighGZMvsLowGZM_thresh1Cou-Unnamed_0
Genes (79): ACAP1 ACTB ACTG1 ALOX5AP ARHGDIB BCAS2 BTG2 CCL3L1 CCL4L2 CD52 CIRBP CMC1 CORO1A CRTAM DNAJA1 DUSP4 EMP3 FLNA FOSL2 GNLY GTF3A GZMB GZMH GZMK HNRNPLL HSPA1A HSPA6 HSPD1 HSPE1 HSPH1 IER5L IFNG ITGB1 ITM2A JUN JUNB KLF2 KLRD1 LDHA LDLRAD4 LGALS1 LRRFIP1 MAF1 MRPL18 NDUFA1 NEU1 NR3C1 PFN1 PGK1 PHF12 PIM1 PMAIP1 POLR1D PPP1R2 RBPJ RGCC RGS1 RGS2 RPL27A RPS19 S100A4 S100A6 SERINC1 SF3B1 SH2D1A SLC7A5 SOCS1 SOCS3 SOD1 SRP9 SRSF7 TAGLN2 TLE5 TNF TNFRSF9 TNFSF9 TOB1 UBC YBX3
